Paper: PMC12727647
Gene lists read by software from the paper's tables and supplementary files (Rummagene). Names were converted to human gene symbols, whatever the organism studied; row order is not kept.

Column: Table2.xlsx-lambda_min-variable
Genes (39): ADAMDEC1 AIM2 ALOX5AP CBX7 CCDC69 CCL3 CCL4 CD163 CD74 CTSC CXCL14 F11R FCER1G GCH1 GPD1 GRAMD1C HLA-DQA1 HLA-DRA ICAM1 IFI30 IL32 ILF2 ITGB2 LCP1 LYZ MFAP4 PTGDS PTPRC RAPGEF3 RARRES1 RASGRP1 RGS1 SLAMF8 SLC16A3 SRGN SYNE3 THEMIS2 VEGFA YME1L1

Column: Table2.xlsx-lambda_1se-variable
Genes (34): ADAMDEC1 AIM2 ALOX5AP CBX7 CCDC69 CCL4 CD163 CD74 CTSC CXCL14 F11R FCER1G GCH1 GPD1 GRAMD1C HLA-DRA ICAM1 IL32 ILF2 ITGB2 LCP1 LYZ MFAP4 PTGDS PTPRC RAPGEF3 RARRES1 RASGRP1 RGS1 SLAMF8 SRGN THEMIS2 VEGFA YME1L1
